Gene lists read by software from the paper's tables and supplementary files (Rummagene). Names were converted to human gene symbols, whatever the organism studied; row order is not kept.

Genes (6): HRCT1, NRXN3, PPP1CB, RNF170, RNF182, TRPS1
Column: mmc1.docx-5-Gene

Genes (10): ABHD16A, AIF1, BAG6, GPANK1, LST1, LTB, LY6G5C, MICA, MICB, PRRC2A
Column: mmc1.docx-9-Transcript_Gene

Paper: PMC12754208
